Source: Rummagene, which extracts columns of genes from supplementary tables. Genes are given as human symbols even where the study used another organism, and not in the table's order.

Genes (6): DSP DPM3 DSG2 DPM2 SERPINB5 DPM1
Column: JCB_202305006_TableS2.docx-0-Target

Paper: PMC10937187
